Paper: PMC12166427
Source: Rummagene, which extracts columns of genes from supplementary tables. Genes are given as human symbols even where the study used another organism, and not in the table's order.

Column: mmc2.pdf-0-A2M
Genes (56): ATP5F1A, ATP5MC1, CBX8, CCDC124, CKB, CKMT2, CPSF1, CPSF7, DDX41, DHX8, DIP2B, DYNC1H1, FAM32A, FAU, GNL3L, H1-2, H2AC1, HADHA, HADHB, HNRNPH3, ITGB1, KRT18, MAP1A, MAP7, MB, MYL6B, NAP1L4, NONO, POLDIP3, PPIB, PRKACA, RBM39, RPL11, RPL22, RPL31, RPL35, RPS2, RPS27L, RPS3, RPS4X, RPSA, SART1, SMNDC1, SNRPD3, SRSF11, TFRC, TOX4, TRIM2, TRIM3, TUFM, WDR33, XRCC5, XRCC6, YWHAZ, ZC2HC1A, ZNF706

Column: mmc2.pdf-1-PGK2
Genes (11): CCT3, HBG1, RAP1A, RBM17, RPL17, RPL8, RPS13, SOD2, THOC1, TNNC1, TPPP
